Paper: PMC6813758
Source: Rummagene, which extracts columns of genes from supplementary tables. Genes are given as human symbols even where the study used another organism, and not in the table's order.

Column: medscimonit-25-7735.nxml--Gene
Caption: targets and corresponding herbs and ingredients were generated and summarized according to degree in **Table 2**  Top 10 genes of QSG-HF PPI network according to degreeEDN1GancaoHuangqiJinyinhuaAGTCREB1ACEFuziCXCR4ADRBK1AGTR1BDKRB1ADRB2XuanshenF2
Genes (10): ACE, ADRB2, AGT, AGTR1, BDKRB1, CREB1, CXCR4, EDN1, F2, GRK2
